Source: Rummagene, which extracts columns of genes from supplementary tables. Genes are given as human symbols even where the study used another organism, and not in the table's order.

Genes (7): CD40, CD276, CD27, CCR4, CD80, TNFRSF9, LAG3
Column: cjc-33-09-434.nxml--Target
Caption: **Table 1**  Other immunotherapeutic agents in developmentB7.1B7H3LAG3BMS-986016CD137PF-05082566KIRNCT01256073CCR4CD27Ox40CD40

Paper: PMC4190433
